Paper: PMC4732616 (part 2 of 4)
Source: Rummagene, which extracts columns of genes from supplementary tables. Genes are given as human symbols even where the study used another organism, and not in the table's order.

Column: pone.0148039.s008.xlsx-S8_Table-Unnamed_1
Caption: to identify candidates. The top 10 genes from each line (Table 5; complete output- **S8 Table**)  All significant ToppGene results for genes dysregulated in response to CYFIP1 knockdown.(XLSX)  Click here for additional data file
Genes (1885): AASS, ABCA2, ABCC1, ABCC10, ABCC6, ABCE1, ABCF2, ABHD17B, ABHD4, ABHD8, ABL2, ABLIM1, ABR, ABRAXAS2, ABTB2, ACACB, ACADM, ACADVL, ACAP3, ACOT7, ACP1, ACSF3, ACSL1, ACSL4, ACTA2, ACTB, ACTG2, ACTL6A, ACTN1, ACTN4, ACTR2, ACTR3, ADAM12, ADAM19, ADAM23, ADAMTS10, ADAMTS13, ADAMTS14, ADAMTS7, ADCY4, ADCYAP1R1, ADGRA2, ADGRD1, ADGRL4, ADH1B, ADH5, ADORA1, AEBP1, AGAP1, AGRN, AGTPBP1, AGTR2, AHCTF1, AHR, AHRR, AHSA1, AIF1L, AKIRIN1, AKIRIN2, AKR1C2, AKR1C3, AKT3, ALDH1B1, ALDH3B1, ALDH6A1, ALDH9A1, ALYREF, AMIGO2, AMMECR1, AMOTL2, AMZ2, ANGPTL1, ANGPTL4, ANK1, ANK2, ANKRD10, ANKRD33, ANKRD40, ANKS3, ANLN, ANO1, ANP32A, ANP32B, ANP32E, ANTXR2, ANXA1, ANXA2, ANXA3, AOPEP, AP1G2, AP2B1, APBA1, APBB3, APEX1, APLP1, APLP2, APP, AQP1, AQP5, ARFGAP1, ARGLU1, ARHGAP11A, ARHGAP19, ARHGAP28, ARHGAP33, ARHGAP6, ARHGEF1, ARHGEF40, ARID5B, ARL4C, ARL5B, ARL6IP1, ARMC1, ARMCX5, ARPC1A, ARPC2, ARPC5, ARPP19, ARRDC3, ASCL1, ASF1B, ASNS, ASPM, ASPN, ATAD2, ATF3, ATG2A, ATG4D, ATG9A, ATIC, ATL3, ATN1, ATOH1, ATP10D, ATP13A2, ATP1B1, ATP1B3, ATP5F1B, ATP6AP1, ATP6V0A1, ATP6V1D, ATP8B1, ATXN1, ATXN7L2, ATXN7L3B, AUNIP, AURKA, AURKB, AVEN, AXL, B3GALT2, B3GAT1, BAG5, BAIAP2, BAIAP3, BAK1, BAMBI, BARD1, BAZ1B, BBC3, BCAM, BCAR1, BCAS4, BCAT1, BCL7A, BCLAF1, BEND6, BHLHE40, BICD1, BIRC5, BLM, BMP7, BMPR1A, BOC, BOK, BRCA1, BRCA2, BRD1, BRD7, BRI3BP, BRIP1, BRIX1, BRME1, BTBD19, BTG2, BUB1, BUB1B, BUB3, BUD31, BYSL, BZW1, C11orf58, C12orf75, C14orf132, C17orf75, C18orf54, C1QBP, C1orf21, C21orf58, C22orf39, C2CD4C, C2orf69, C3orf70, C4orf46, C6orf120, C7orf57, C8orf76, CA11, CACNA1C, CACNA2D3, CALB1, CALB2, CALHM5, CALM1, CALM2, CAMK1D, CAMK2N1, CAMTA2, CAND1, CAP1, CAPN1, CAPN15, CAPRIN1, CAPZA1, CARD10, CARD8, CARF, CARNMT1, CARS1, CASD1, CASP8, CASP8AP2, CAT, CAV1, CAV2, CAVIN2, CBLN2, CBR4, CBX1, CBX3, CBX4, CBX5, CC2D1A, CCDC117, CCDC149, CCDC150, CCDC154, CCDC169, CCDC18, CCDC25, CCDC3, CCDC34, CCDC40, CCDC77, CCDC78, CCDC80, CCDC86, CCHCR1, CCL4, CCN2, CCN4, CCNA2, CCNB1, CCNB1IP1, CCNB2, CCND1, CCNG1, CCNG2, CCNL2, CCT2, CCT3, CCT4, CCT5, CCT8, CD14, CD200, CD274, CD36, CD37, CD44, CD47, CD96, CDAN1, CDC20, CDC25A, CDC25C, CDC27, CDC42EP1, CDC42EP2, CDC45, CDC5L, CDC6, CDCA2, CDCA3, CDCA5, CDCA7, CDCA8, CDH20, CDK1, CDK17, CDK18, CDK2, CDK4, CDK5R1, CDK5RAP2, CDK7, CDKN1A, CDKN1B, CDKN2B, CDKN3, CDON, CDV3, CEBPG, CEBPZOS, CELSR1, CELSR3, CEMIP, CENPA, CENPE, CENPI, CENPK, CENPL, CENPN, CENPO, CENPU, CENPV, CEP152, CEP170B, CEP20, CEP295, CEP44, CEP55, CEP70, CEP95, CERCAM, CERKL, CFH, CHAF1A, CHAF1B, CHEK1, CHMP3, CHODL, CHPF, CHPF2, CHRNA1, CHST11, CHST15, CHST2, CIAPIN1, CILP, CIP2A, CIRBP, CIT, CKAP2, CKAP2L, CKAP5, CKS2, CLASRP, CLIC4, CLIP2, CLK1, CLPTM1, CLSTN3, CLU, CMKLR1, CMSS1, CMYA5, CNBP, CNN1, CNN2, CNOT1, CNTLN, CNTN1, CNTNAP3, COBLL1, COL11A1, COL12A1, COL16A1, COL18A1, COL1A1, COL1A2, COL21A1, COL23A1, COL25A1, COL3A1, COL4A1, COL4A2, COL5A1, COL5A3, COL6A1, COL6A2, COL6A6, COL8A1, COL9A1, COPB2, COPS2, COQ4, CORO1C, COTL1, COX7C, CP, CPAMD8, CPEB2, CPLX2, CPNE5, CPQ, CPSF3, CPT1C, CRB2, CREB3L1, CRHBP, CRIM1, CRKL, CROCC, CRTC1, CS, CSDE1, CSE1L, CSNK2A1, CSPG4, CSRNP1, CSRP1, CTDSP2, CTIF, CTNND1, CTSD, CTSV, CTTN, CTTNBP2, CUL3, CUL9, CWC22, CXCL1, CXCL10, CXCL12, CXXC5, CYCS, CYFIP1, CYP1B1, CYP3A7, CYP7B1, DAB2, DAPK3, DBF4B, DBI, DCAF1, DCAF12, DCAF13, DCHS1, DCP2, DCPS, DCUN1D3, DDAH1, DDAH2, DDR1, DDX18, DDX21, DECR2, DEK, DENND2A, DEPDC1, DEPDC1B, DEPTOR, DERA, DESI2, DGKD, DGKH, DGKQ, DHFR, DHX15, DHX34, DHX9, DIO2, DIPK1A, DIPK2A, DKK3, DLGAP1, DLGAP5, DLK1, DLX2, DMPK, DMRT2, DMWD, DNA2, DNAJB11, DNAJC8, DNASE2, DNER, DNHD1, DNM1, DNMT1, DOCK3, DPP4, DPP7, DRP2, DSN1, DST, DSTN, DTL, DTYMK, DUSP1, DUSP3, DUSP5, DUSP8, DVL1, DVL3, DYNC1I2, E2F2, E2F3, E2F8, EBF3, EBF4, EBNA1BP2, ECE1, ECI1, ECI2, ECM1, ECSIT, ECT2, EDA, EDARADD, EDN1, EDNRA, EEF1A2, EFCC1, EFEMP2, EGR1, EGR2, EGR3, EHBP1, EHD2, EHD4, EHMT2, EIF2AK1, EIF2S1, EIF2S3, EIF4E2, EIF4EBP2, EIF4H, EIF5, EIF5AL1, EIF5B, ELFN1, ELL2, ELMO1, ELMOD1, EMID1, EMILIN1, EMILIN3, EMP1, EMP2, ENAH, ENDOD1, ENG, ENO1, ENOPH1, ENSA, ENTPD2, ENTPD7, EOGT, EPAS1, EPB41, EPC1, EPG5, EPHA2, EPHA3, EPM2AIP1, EPRS1, EPS15, ERCC6L, ERH, ERRFI1, ESD, ETNK2, ETS1, ETS2, ETV1, EVI5L, EXD3, EXO1, EXOC1, EXOC3, EXOSC8, EYA4, EZH2, F2RL2, F3, FAAP100, FAAP20, FABP3, FABP7, FADS1, FAF1, FAM111B, FAM131B, FAM149A, FAM167A, FAM168B, FAM20C, FAM217B, FAM43A, FAM43B, FAM89A, FAR2, FARSA, FARSB, FASN, FAT1, FAT4, FBLIM1, FBLN2, FBLN5, FBN1, FBN3, FBRS, FBXL12, FBXL16, FBXO32, FBXO5, FCGBP, FCGRT, FEN1, FERMT2, FEZ1, FGF1, FGF14, FGFBP3, FGFRL1, FHIP1B, FHL2, FHOD3, FIGNL1, FILIP1L, FIRRM, FKBP10, FKBP1A, FKBP4, FKBP5, FKBP9, FKRP, FLNB, FLNC, FLT1, FMN1, FN1, FNDC1, FNIP2, FOLH1, FOSL2, FOXM1, FOXO1, FOXP2, FRMPD4, FSIP2, FST, FTL, FUBP1, FUNDC2, FURIN, FZD4, FZD8, G2E3, GAA, GABRA6, GADD45A, GAK, GALNT5, GAREM2, GART, GAS2, GAS2L3, GASK1B, GBP1, GBX2, GDAP1, GDF11, GDI2, GEMIN6, GFRA1, GIGYF1, GINS1, GLIPR1, GLIPR2, GLIS1, GLIS3, GLO1, GLRX2, GMNN, GMPS, GNAI3, GNG2, GNG4, GNG7, GNPAT, GOLGA2, GOLGA8A, GOLPH3, GPATCH4, GPBP1, GPC1, GPD2, GPR176, GPSM1, GPSM2, GPSM3, GRAMD2B, GRIA4, GRIN2D, GRIN3A, GRINA, GRN, GSN, GSPT1, GSTCD, GSTM2, GTF2F2, GTSE1, GUK1, H2AC25, H2AZ1, H2AZ2, H2BC12, HAAO, HACD2, HARS1, HASPIN, HAT1, HAUS1, HAUS6, HAX1, HBB, HBEGF, HDAC2, HDAC6, HEG1, HELLS, HEPH, HERC5, HERPUD1, HES1, HINT1, HIP1, HIRIP3, HIVEP2, HJURP, HK1, HLA-A, HLTF, HMCN1, HMGA2, HMGB1, HMGB2, HMGB3, HMGCLL1, HMGN1, HMGN2, HNRNPA2B1, HNRNPA3, HNRNPAB, HNRNPC, HNRNPCL1, HNRNPD, HNRNPDL, HNRNPH2, HNRNPH3, HNRNPK, HNRNPLL, HNRNPM, HNRNPU, HOXD3, HOXD9, HP1BP3, HPS1, HSBP1, HSP90AA1, HSP90AB1, HSPA8, HSPA9, HSPB1, HSPB8, HSPD1, HSPG2, HSPH1, HTRA1, HYCC1, IARS1, ICAM1, ID1, ID3, IDUA, IER3, IFFO2, IFI44L, IFT25, IGDCC4, IGF2, IGF2R, IGFBP3, IGFBPL1, IGSF8, IKZF4, IL31RA, IL32, IL7R, ILF2, IMMP2L, INF2, INHBA, INPPL1, INTS13, INTS9, IPO11, IPO8, IPPK, IQCJ-SCHIP1, IQCN, IRAG1, IRF2BPL, IRF3, ISLR, ITGA1, ITGA11, ITGA2, ITGA5, ITGAV, ITGB3, ITGB5, ITIH5, ITPR2, ITPRIP, JPH2, JPH4, JPT1, JUN, JUNB, KARS1, KAZALD1, KCNG2, KCNIP1, KCNK2, KCNMB1, KCTD13, KCTD3, KDM1A, KDM3B, KDM4B, KDR, KHDRBS1, KHNYN, KIAA1143, KIAA1671, KIF14, KIF15, KIF18A, KIF18B, KIF1A, KIF20A, KIF20B, KIF23, KIF24, KIF26B, KIF2C, KIF4A, KIF5B, KIFC1, KIFC3, KIRREL2, KITLG, KLC1, KLC2, KLF2, KLF5, KLF7, KLHL23, KNSTRN, KNTC1, KPNA2, KPNB1, KRT18, KRT80, KSR1, KYAT3, L1CAM, L3MBTL1, LACC1, LAMB2, LAMP5, LAPTM4B, LASP1, LBR, LDAF1, LDB2, LDHB, LDLR, LDLRAD4, LEMD2, LENG8, LETMD1, LGALS3, LGALS3BP, LGR5, LHPP, LIF, LIMA1, LIMCH1, LIMK1, LIN54, LMCD1, LMF1, LMNA, LMNB1, LMO7, LMTK2, LOX, LOXL2, LOXL4, LPAR2, LPCAT2, LRAT, LRFN3, LRIG1, LRIG2, LRP1, LRP10, LRP5, LRPAP1, LRRC15, LRRC55, LRRC8A, LRRFIP1, LRRN1, LRRN2, LSM3, LTBP1, LTV1, LUC7L3, LYNX1, LZIC, LZTS1, MACF1, MACROH2A1, MAD2L1, MAD2L2, MAFF, MAN2A1, MAN2B2, MANF, MAP2, MAP2K1, MAP2K6, MAP3K1, MAPK8IP3, MAPKBP1, MAPT, MARCKS, MAST4, MATR3, MBD2, MBNL3, MBOAT2, MBOAT7, MBTD1, MCAM, MCF2L2, MCHR1, MCL1, MCM10, MCM2, MCM3, MCM4, MCM5, MCM7, MCMBP, MCRIP2, MCTS1, MDFI, MDGA1, MDH1, MDH2, ME1, MEAF6, MED20, MED21, MEGF10, MEGF8, MELK, MEOX1, METRNL, METTL9, MEX3C, MFAP4, MFGE8, MFSD12, MGAT5B, MGLL, MGRN1, MIB1, MIB2, MICA, MICAL2, MIER3, MIS18BP1, MKI67, MLC1, MLLT11, MLLT6, MMP14, MMP16, MMP2, MMS22L, MND1, MOGS, MOXD1, MPPED2, MRPL1, MRPL27, MRPL35, MRPS14, MRRF, MRTO4, MSH2, MSH6, MSN, MT-ATP6, MT-ATP8, MT-ND2, MT-ND4L, MTHFD1, MUC19, MXD3, MXRA7, MYADM, MYB, MYBL2, MYC, MYH10, MYH7B, MYH9, MYL12A, MYL6, MYL9, MYLK, MYNN, MYO15B, MYO18A, MYO1B, MYO1C, MYO3A, MYO9B, MYOF, MYRF, MZT1, NAA50, NAALAD2, NABP1, NACA, NACC2, NAE1, NAP1L1, NARS1, NASP, NAV2, NAV3, NCAPD2, NCAPG, NCAPG2, NCAPH, NCBP1, NCKAP5L, NCOR2, NCS1, NDC80, NDE1, NDFIP2, NDUFB3, NECAB3, NEDD9, NEFL, NEK2, NEK6, NELL1, NEMP1, NET1, NETO2, NFATC4, NFIX, NFKBIA, NFKBIZ, NFYA, NHERF2, NHS, NHSL3, NIBAN1, NIF3L1, NIPBL, NIPSNAP2, NISCH, NKD2, NLGN3, NLRC5, NME1, NOCT, NOL6, NONO, NOP58, NOTCH1, NOTCH2, NOTCH3, NPAS2, NPAS3, NPC1, NPDC1, NPM1, NPR3, NQO1, NR4A1, NRAS, NRP2, NSMF, NTM, NTN1, NTRK2, NTRK3, NUCKS1, NUCLEOLIN, NUDT15, NUDT21, NUF2, NUP107, NUP205, NUP35, NUP37, NUP43, NUP50, NUSAP1, NXPH3, NYNRIN, OAF, OBI1, OCA2, ODAD2, OGDHL, OGFRL1, OLA1, OLFM2, OLFM3, OLFML2A, OLFML3, OPCML, OPRK1, OPTN, ORAI2, ORC1, OSBPL6, OSR1, OSTM1, OTUD4, OXSR1, PABPC1L, PACS2, PAFAH1B3, PAICS, PALLD, PALMD, PAM16, PANX1, PARK7, PARP1, PARP6, PARPBP, PATL1, PBK, PBX1, PCDH1, PCDH7, PCDHGA3, PCDHGB4, PCLAF, PCNA, PCOLCE, PCSK7, PDC, PDE4B, PDE5A, PDE6B, PDGFB, PDGFD, PDGFRA, PDLIM1, PDLIM7, PDS5A, PEA15, PEBP1, PER3, PFDN5, PFKP, PFN1, PGAP6, PGGHG, PGM5, PGPEP1, PHACTR3, PHB1, PHETA1, PHF13, PHF14, PHF6, PHLDA2, PHLDA3, PHLDB1, PHYKPL, PI15, PI4K2B, PIEZO1, PIF1, PIGT, PIK3R1, PIM1, PIMREG, PIN4, PIP4K2B, PIP5K1C, PITPNM1, PKD2, PKIG, PLA2G6, PLA2R1, PLAG1, PLAU, PLBD2, PLCB4, PLCD1, PLCD4, PLCH1, PLD1, PLD2, PLD3, PLEC, PLEKHA7, PLEKHG4B, PLEKHG5, PLEKHH2, PLK1, PLK3, PLK4, PLN, PLOD1, PLOD3, PLPP3, PLPPR2, PLPPR3, PLS3, PLXDC1, PLXNA1, PLXNA2, PLXNA3, PLXNA4, PLXNB2, PLXND1, PM20D2, PMAIP1, PMEPA1, PMP22, PNPLA2, PNPLA3, PNPLA6, PNPLA7, PNRC2, PODXL, POLA2, POLD3, POLE2, POLK, POLQ, POMT1, POR, POSTN, POTEE, POU3F2, PPFIA4, PPFIBP1, PPIA, PPIH, PPM1G, PPME1, PPOX, PPP1CB, PPP1CC, PPP1R8, PPP2CA, PPP2CB, PPP2R5A, PPP4R1, PPP4R2, PPP6C, PRC1, PRDX1, PRG4, PRICKLE4, PRIM1, PRKACB, PRKAG2, PRP4K, PRPF38A, PRR11, PRR5, PRRT2, PSAP, PSD, PSIP1, PSMA4, PSMB1, PSMC2, PSMD1, PTGES3, PTGFRN, PTGIR, PTGR3, PTN, PTPN13, PTPN23, PTPN9, PTPRF, PTPRJ, PTPRM, PTPRS, PTPRU, PTPRZ1, PTTG1, PVALB, PWWP3B, PXDC1, PXDN, PXN, PYCR1, PYGM, QPRT, RAB11A, RAB29, RAB32, RAB38, RACGAP1, RAD18, RAD51, RAD51AP1, RAG1, RAI14, RALGPS1, RAN, RANBP1, RANBP6, RAP1GDS1, RASA3, RASGRP3, RASSF2, RASSF4, RASSF8, RBBP4, RBBP7, RBFOX2, RBL1, RBM41, RBMX, RBMXL1, RCAN1, RCBTB2, RCC1, RCC2, RCN2, RDX, RERG, REV1, REX1BD, REXO2, RFC4, RFC5, RFWD3, RGMA, RGMB, RGS12, RGS16, RGS2, RGS3, RHBDD2, RHOB, RHOQ, RHOV, RIPOR1, RIPOR3, RNF11, RNF138, RNF145, RNF152, RNF25, RNF31, RNPC3, RPA1, RPA2, RPAP1, RPL11, RPL23, RPL23A, RPL24, RPL27, RPL30, RPL38, RPP30, RPS14, RPS18, RPS23, RPS25, RPS3, RPS6, RPS6KA3, RPS6KA4, RRAS2, RRBP1, RRM1, RRM2, RSL24D1, RSPO3, RSRC2, RSRP1, RTF1, RTKN, RTKN2, RTL1, RTL3, RTN1, RTN3, RTN4RL2, RTRAF, RTTN, RUNX1, RUNX2, RUSC1, RYR3, S100A10, S100A11, S100A16, S100A6, S1PR3, SAE1, SAMD4A, SAP30L, SASH1, SASS6, SATB1, SBF1, SCAMP5, SCARA3, SCARA5, SCD, SCG2, SCN2B, SCN7A, SCRIB, SCRN1, SCRN2, SCUBE3, SDC4, SDF4, SEC22C, SEC61B, SEC61G, SEL1L3, SELENOT, SELPLG, SEMA3A, SEMA3D, SEMA6B, SEMA6D, SEPHS1, SEPTIN10, SEPTIN11, SEPTIN4, SEPTIN5, SEPTIN7, SERBP1, SERPINE1, SERPINE2, SERPINF1, SET, SETD3, SEZ6L2, SF3B3, SF3B6, SFRP2, SGO2, SH2D3C, SH3BP1, SH3BP4, SH3D19, SHANK3, SHC1, SHC2, SHCBP1, SHISA3, SHISA9, SHISAL1, SHMT2, SIN3B, SINHCAF, SIRAL1, SKA1, SKA2, SKA3, SLC12A4, SLC13A5, SLC16A12, SLC18A3, SLC18B1, SLC1A1, SLC1A4, SLC20A2, SLC22A15, SLC22A17, SLC22A3, SLC25A13, SLC25A25, SLC25A27, SLC29A2, SLC2A11, SLC2A6, SLC34A3, SLC35D1, SLC35E2B, SLC35G6, SLC37A4, SLC38A1, SLC38A10, SLC38A2, SLC38A3, SLC39A13, SLC39A14, SLC4A3, SLC6A6, SLC6A8, SLC7A1, SLC7A5, SLC8A1, SLCO2B1, SLCO3A1, SLF1, SLITRK4, SLTM, SMARCA5, SMARCC1, SMC2, SMC3, SMC4, SMCO3, SMIM29, SMU1, SNAPC4, SNCA, SNED1, SNRPB2, SNRPD1, SNRPD3, SNRPE, SNX4, SOBP, SOCS1, SOCS3, SORBS1, SORCS2, SOX13, SOX5, SOX8, SP1, SP3, SPACA9, SPAG5, SPARCL1, SPATS2L, SPC24, SPC25, SPDL1, SPEG, SPOCK1, SPOCK3, SPON2, SPPL2B, SPRN, SPTB, SPTBN5, SQSTM1, SRCIN1, SREBF2, SRF, SRL, SRP54, SRP9, SRPX, SRSF1, SRSF12, SRSF2, SRSF3, SRSF7, SS18L2, SSBP1, SSC5D, SSH1, SSR3, SSRP1, ST3GAL1, ST6GAL2, ST8SIA4, STEAP3, STING1, STK32B, STK38L, STMN1, STMP1, STRN, STX12, SULF1, SULF2, SUMO1, SUMO2, SUMO3, SUPT16H, SUV39H1, SUZ12, SVEP1, SVIL, SYDE2, SYNCRIP, SYNJ2, SYT2, SYTL2, SYTL4, SZT2, TACO1, TACR2, TADA2A, TAF5, TAGLN, TAPBP, TARDBP, TBC1D17, TBC1D32, TBC1D9B, TBX18, TCEA1, TCERG1, TCF19, TCIM, TCIRG1, TDP2, TEAD3, TECPR1, TEF, TENM2, TENM4, TERF1, TERF2IP, TEX261, TFAP2B, TGFB1, TGFB2, THBS1, THBS2, THBS4, THNSL2, THOC1, THRAP3, THTPA, TIGD1, TIMELESS, TIMM17A, TIMM44, TIMP2, TIPARP, TLR4, TLR7, TM4SF18, TM7SF2, TMEFF2, TMEM100, TMEM119, TMEM158, TMEM170B, TMEM178A, TMEM181, TMEM200C, TMEM214, TMEM237, TMEM258, TMEM259, TMEM26, TMEM35A, TMEM59L, TMEM63A, TMEM65, TMEM69, TMSB10, TMSB15A, TMSB4X, TMT1A, TMX2, TNFRSF10D, TNFRSF11B, TNFRSF25, TNPO1, TNS2, TOM1, TOM1L2, TOP1, TOP2A, TOX3, TP53INP2, TPBGL, TPM1, TPM3, TPM4, TPRKB, TPX2, TRA2B, TRAF7, TRAK2, TRAM2, TRARG1, TRIB2, TRIL, TRIM22, TRIM46, TRIM71, TRIM9, TRIO, TRIP10, TRIP13, TRIP6, TRMT5, TROAP, TRPM4, TSC22D2, TSC22D3, TSFM, TSHZ1, TSHZ2, TSLIG3B, TSN, TSNARE1, TSPAN11, TTC27, TTF2, TTK, TTLL3, TTLL5, TTLL7, TTYH3, TUBA1B, TUBB, TUBB2A, TUBB6, TUBGCP3, TWF1, TXNDC12, TXNDC17, TXNIP, TXNRD1, TYMS, TYRO3, UBA2, UBE2C, UBE2E3, UBE2J1, UBE2R2, UBE2T, UBR7, UBTD2, UBXN2A, UCHL1, UCP2, UGCG, UGP2, UHRF2, UNC5B, UQCRB, UQCRC2, UQCRQ, USP1, USP13, USP14, USP32, USP33, USP39, UTP18, UTP20, UTP6, VASN, VASP, VAT1, VAT1L, VBP1, VCL, VDAC1, VDAC3, VEGFB, VEZF1, VGLL3, VIPR1, VMP1, VPS26A, VPS9D1, VRK1, VSIR, VSNL1, VWA1, VWCE, WAPL, WARS1, WDHD1, WDR1, WDR13, WDR62, WEE1, WFS1, WNK2, WNT7B, WSCD1, XPO1, XRCC2, XRCC4, XRCC5, XRCC6, YAP1, YARS1, YBX2, YTHDC1, YTHDF3, YWHAE, YWHAQ, ZBED5, ZBTB26, ZBTB4, ZBTB48, ZBTB7B, ZBTB9, ZDHHC11, ZDHHC13, ZDHHC6, ZDHHC8, ZEB2, ZFP91, ZFTRAF1, ZFYVE21, ZIC1, ZIC2, ZIC3, ZIC5, ZMYM4, ZNF100, ZNF146, ZNF251, ZNF253, ZNF266, ZNF300, ZNF35, ZNF367, ZNF395, ZNF414, ZNF423, ZNF436, ZNF469, ZNF512B, ZNF521, ZNF598, ZNF605, ZNF664, ZNF703, ZNF711, ZNF724, ZNF738, ZNF76, ZNF772, ZNF85, ZNF92, ZNF93, ZNG1A, ZSWIM8, ZWINT, ZYX

Column: pone.0148039.s004.xlsx-S4_Table-S4_Table_Lists_of_FMRP_target_and_PSD_genes_along_with_disease_and_trait-related_genes_used_for_enrichment_analyses
Caption: may impact NPC function, we looked for overrepresentation of FMRP targets and PSD genes (**S4 Table**)  Lists of FMRP target and PSD genes along with disease and trait-related genes used for enrichment analyses.(XLSX)  Click here for additional data file
Genes (827): AAK1, ABCA2, ABCA3, ABCG1, ABR, ACLY, ACO2, ACTB, ADAP1, ADARB1, ADCY1, ADCY5, ADD1, ADGRB1, ADGRB2, ADGRL1, ADGRL3, ADNP, AFF3, AFF4, AGAP1, AGAP2, AGAP3, AGO1, AGO2, AGPAT3, AGRN, AGTPBP1, AHDC1, AKAP6, AKAP9, AKT3, ALDOA, ALDOC, ALS2, AMPH, ANAPC1, ANK1, ANK2, ANK3, ANKRD11, ANKRD17, ANKRD52, AP1B1, AP2A1, AP2A2, AP2B1, AP3D1, APBA1, APBB1, APC, APC2, APLP1, APOE, APP, ARAP2, AREL1, ARF3, ARFGEF1, ARFGEF3, ARHGAP20, ARHGAP21, ARHGAP23, ARHGAP32, ARHGAP33, ARHGAP35, ARHGAP44, ARHGEF11, ARHGEF12, ARHGEF17, ARHGEF2, ARHGEF4, ARHGEF7, ARID1A, ARID1B, ARID2, ARNT2, ARPP21, ARRB1, ARVCF, ASH1L, ASIC2, ASPNAT, ATF7IP, ATG2A, ATG2B, ATG9A, ATMIN, ATN1, ATP13A2, ATP1A1, ATP1A2, ATP1A3, ATP1B1, ATP2A2, ATP2B2, ATP2B4, ATP5F1A, ATP5F1B, ATP6V0A1, ATP6V0D1, ATP6V1B2, ATP9A, ATXN1, AUTS2, B3GAT1, BAG6, BAP1, BAZ2A, BCAN, BCL9L, BCR, BIRC6, BLTP1, BLTP2, BLTP3B, BMPR2, BPTF, BRD4, BRINP2, BRSK1, BRSK2, BSN, C2CD2L, CABIN1, CACNA1A, CACNA1B, CACNA1E, CACNA1G, CACNA1I, CACNB1, CACNB3, CADPS, CALM1, CALM3, CAMK2A, CAMK2B, CAMK2N1, CAMKK2, CAMSAP1, CAMSAP2, CAMTA1, CAMTA2, CAND1, CASKIN1, CBX6, CCSER2, CDC42BPA, CDC42BPB, CDK16, CDK17, CDK5R1, CDK5R2, CDKL5, CELF5, CELSR2, CELSR3, CEP170B, CHD3, CHD4, CHD5, CHD6, CHD8, CHN1, CHN2, CHST2, CIC, CIT, CKAP5, CKB, CLASP1, CLASP2, CLCN3, CLEC16A, CLIP3, CLSTN1, CLTC, CNP, COBL, COPG1, CPE, CPLX1, CPLX2, CPT1C, CREBBP, CRMP1, CRTC1, CTBP1, CTNNB1, CTNND2, CUL9, CUX1, CUX2, CYFIP2, DAB2IP, DAGLA, DAPK1, DCAF6, DCLK1, DCTN1, DDN, DDX24, DENND5A, DGCR2, DGKZ, DHX30, DICER1, DIDO1, DIP2A, DIP2B, DIP2C, DIRAS2, DISP2, DLC1, DLG2, DLG4, DLG5, DLGAP1, DLGAP2, DLGAP3, DLGAP4, DMTN, DMWD, DMXL2, DNAJC6, DNM1, DOCK3, DOCK4, DOCK9, DOP1A, DOP1B, DOT1L, DPP8, DPYSL2, DSCAM, DSCAML1, DST, DTNA, DTX1, DUSP8, DYNC1H1, EEF1A2, EEF2, EGR1, EHMT1, EHMT2, EIF4G1, EIF4G2, EIF4G3, ELFN2, ELMO2, EMC1, EML2, ENC1, EP300, EP400, EPB41L1, EPHA4, EPN1, EXTL3, FAM120A, FAM171B, FAM91A1, FASN, FAT1, FAT2, FAT3, FAT4, FBXL16, FBXL19, FBXO41, FCHO1, FHIP1B, FKBP8, FOXK2, FOXO3, FRMPD4, FRY, FSCN1, FYN, GABBR1, GABBR2, GARNL3, GAS7, GBF1, GCN1, GIT1, GLUL, GNAL, GNAO1, GNAS, GNAZ, GNB1, GPAM, GPM6A, GPR158, GPR162, GPRIN1, GRAMD1B, GRIK3, GRIK5, GRIN1, GRIN2A, GRIN2B, GRK2, GRM4, GRM5, GSK3B, GTF3C1, GTF3C2, HCFC1, HCN2, HDAC4, HDAC5, HDLBP, HEATR5B, HERC1, HERC2, HIPK1, HIPK2, HIPK3, HIVEP1, HIVEP2, HIVEP3, HK1, HMGXB3, HNRNPUL1, HSP90AB1, HTT, HUWE1, ICE1, IDS, IGSF9B, INPP4A, INTS1, IPO13, IPO4, IPO5, IQSEC2, IQSEC3, IRS2, ITPR1, ITSN1, JAK1, JPH3, JPH4, KALRN, KAT6A, KCNA2, KCNB1, KCNC3, KCND2, KCNH1, KCNH3, KCNH7, KCNMA1, KCNQ2, KCNQ3, KCNT1, KDM4B, KDM5C, KDM6B, KIF1A, KIF1B, KIF21A, KIF21B, KIF3C, KIF5A, KIF5C, KIFC2, KLC1, KLHL22, KMT2A, KMT2C, KMT2E, KNDC1, LARGE1, LARS2, LHFPL4, LINGO1, LLGL1, LMTK1, LMTK2, LMTK3, LPIN2, LRP1, LRP3, LRP8, LRRC41, LRRC4B, LRRC7, LRRC8B, LRRN2, LYNX1, LZTS3, MACF1, MADD, MAGED1, MAGI2, MAN2A2, MAP1A, MAP1B, MAP2, MAP3K12, MAP4, MAP4K4, MAP7D1, MAPK1, MAPK4, MAPK8IP1, MAPK8IP3, MAPKBP1, MARF1, MAST1, MAST2, MAST4, MAZ, MBD5, MBP, MED13, MED13L, MED14, MED16, MEF2D, MFHAS1, MGAT5B, MIB1, MICAL2, MINK1, MMP24, MON2, MPRIP, MRTFB, MTCL1, MTMR4, MTOR, MTSS2, MYCBP2, MYH10, MYO10, MYO16, MYO18A, MYO5A, MYT1L, NACAD, NAV1, NAV2, NAV3, NBEA, NCAM1, NCAN, NCDN, NCKAP1, NCOA1, NCOA2, NCOA6, NCOR1, NCOR2, NCS1, NDRG2, NDRG4, NDST1, NEDD4, NEURL1, NEURL4, NF1, NFIC, NFIX, NGEF, NHSL1, NISCH, NLGN2, NLGN3, NOMO1, NPAS2, NPTXR, NR2F1, NRGN, NRIP1, NRXN1, NRXN2, NRXN3, NSD1, NSF, NSMF, NTRK2, NTRK3, NUP98, NWD1, OGDH, OLFM1, OXR1, PACS1, PACS2, PAK6, PCDH1, PCDH10, PCDH7, PCDH9, PCDHA4, PCDHAC2, PCDHGA12, PCDHGC3, PCLO, PCNX1, PCNX2, PCNX3, PDE2A, PDE4B, PDE4DIP, PDE8B, PDS5B, PDZD2, PDZD8, PEG3, PER1, PFKM, PGM2L1, PHACTR1, PHF12, PHF20, PHLDB1, PHYHIP, PI4KA, PIGQ, PIKFYVE, PINK1, PIP5K1C, PITPNM1, PITPNM2, PJA2, PKD1, PKP4, PLCB1, PLCH2, PLD3, PLEC, PLP1, PLPPR4, PLXNA1, PLXNA2, PLXNA4, PLXNB1, PLXND1, POLR2A, PPARGC1A, PPFIA3, PPM1E, PPP1R37, PPP1R9B, PPP2R1A, PPP2R2C, PPP2R5B, PPP3CA, PPP6R1, PPP6R2, PREX1, PREX2, PRICKLE2, PRKACB, PRKCB, PRKCE, PRKCG, PRPF8, PRR12, PRRC2A, PRRC2B, PRRC2C, PSAP, PSD, PTCH1, PTEN, PTK2, PTK2B, PTPN11, PTPN5, PTPRD, PTPRF, PTPRG, PTPRJ, PTPRN2, PTPRS, PTPRT, PUM1, PUM2, QKI, R3HDM1, R3HDM2, RALGAPA1, RALGAPB, RALGDS, RAP1GAP, RAP1GAP2, RAPGEF1, RAPGEF2, RAPGEF4, RAPGEFL1, RASGRF1, RASGRP1, RC3H1, RC3H2, RELN, RERE, REV3L, RGS7BP, RHOB, RHOBTB2, RIMBP2, RIPOR1, RPH3A, RPRD2, RPTOR, RTN1, RTN3, RTN4, RTN4R, RUBCN, RUSC1, RUSC2, RYR2, SALL2, SAMD4B, SAP130, SASH1, SBF1, SCAF1, SCAP, SCD5, SCN2A, SCN8A, SEC14L1, SEC16A, SEC23A, SECISBP2L, SEPTIN3, SEPTIN5, SETD5, SETX, SEZ6L2, SGIP1, SGSM2, SH3BP4, SHANK1, SHANK2, SHANK3, SIPA1L1, SIPA1L2, SIPA1L3, SKI, SLC12A5, SLC12A6, SLC17A7, SLC1A2, SLC22A17, SLC24A2, SLC25A23, SLC4A3, SLC4A4, SLC4A8, SLC6A1, SLC6A17, SLC8A1, SLC8A2, SLITRK5, SMARCA2, SMARCA4, SMARCC2, SMG1, SMPD3, SNAP25, SNAP91, SNPH, SOBP, SON, SORBS2, SORL1, SORT1, SPAG9, SPARCL1, SPEG, SPEN, SPHKAP, SPIRE1, SPRED1, SPRN, SPTAN1, SPTB, SPTBN1, SPTBN2, SRCIN1, SREBF2, SRGAP3, SRRM2, STK25, STOX2, STRN4, STXBP1, STXBP5, SUPT6H, SV2A, SV2B, SYMPK, SYN1, SYNE1, SYNGAP1, SYNGR1, SYNJ1, SYNPO, SYT1, SYT7, TANC2, TAOK1, TAOK2, TBC1D9, TBC1D9B, TCAF1, TCF20, TCF25, TCF4, TEF, TENM2, TENM4, THRA, TIAM1, TLE3, TLN2, TMEM132A, TMEM151A, TMEM151B, TMEM63B, TMEM8B, TMOD2, TNIK, TNK2, TNKS, TNPO2, TNRC18, TNRC6B, TNS3, TOGARAM1, TPPP, TRAK1, TRAK2, TRAPPC10, TRIL, TRIM2, TRIM3, TRIM32, TRIM37, TRIM9, TRIO, TRIP12, TRO, TRPC4AP, TRPM3, TRRAP, TSC2, TSC22D1, TSHZ1, TSPAN7, TSPOAP1, TSPYL4, TTBK1, TTBK2, TTC3, TTC7B, TTLL7, TTYH1, TTYH3, TUBB3, TULP4, UBA1, UBAP2L, UBE2O, UBE3B, UBE3C, UBQLN1, UBQLN2, UBR3, UBR5, ULK1, ULK2, UNC13A, UNC13C, UNC5A, UQCRC1, USF3, USP22, USP32, USP34, USP5, USP9X, VAMP2, VPS13D, VPS41, WASF1, WDFY3, WDR13, WDR6, WNK1, WNK2, WWC1, XPO6, XPO7, YWHAG, ZBTB18, ZC3H4, ZC3H7B, ZCCHC14, ZEB2, ZER1, ZFHX2, ZFR, ZFYVE1, ZHX3, ZMIZ1, ZMIZ2, ZNF106, ZNF365, ZNF462, ZNF521, ZNF536, ZNF704, ZNF827, ZNFX1, ZSWIM8, ZYG11B
